Gene lists read by software from the paper's tables and supplementary files (Rummagene). Names were converted to human gene symbols, whatever the organism studied; row order is not kept.

Genes (1015): XDH, GAMT, KIF5B, ACAT1, NDUFA12, CLEC4G, TCERG1, ALOX5, SAT2, ASL, SPOUT1, FCGR2B, ANAPC4, BCKDHB, PEBP1, ITIH4, STEAP3, PHC2, MRPL48, FADD, UGT2B17, OGDHL, SERPINF1, SDCBP, ZNF24, TPMT, ETHE1, PRPF3, MLF2, RDH16, ACSL1, ECHS1, KLC1, PPL, CHCHD5, ABCB6, FTSJ3, CLN3, MCM5, GGPS1, SOD1, COL18A1, DECR1, C1R, SNRPE, ALDH1B1, ITGAM, MPO, NDUFS4, GATM, ATG9A, PDLIM5, AKR1B10, CYP2C18, GOLM1, SLC37A4, ACSF3, CLTA, PTGR3, ATP5PD, TPD52L1, LDHD, S100P, SIGLEC1, GSTT1, SULT1A2, DCTPP1, DARS2, PAPSS2, TMT1A, TNXB, VWA1, SUOX, GPT, SERPINA7, EPM2A, PHKA2, ERLIN1, THOC1, WDR3, GOSR2, ISOC2, CBR3, HDGF, IMPA1, RIMOC1, AIFM1, UGT1A9, ABCF1, SLC27A2, ANXA2, AOX1, CP, CPT2, KMO, HAO1, PRKAB2, MCEE, PHKB, NPM3, KPNA2, RIDA, GLDC, TLCD4, MRPL39, UBAP2L, NDUFB6, SERPINH1, GSTZ1, MISP3, IQGAP2, SART1, ARHGEF11, NDUFA3, CDV3, ACADVL, TUBB6, CYP1A2, SCYL2, SUMO1, EPB42, RRP1, SPARC, CYP2C9, WDR36, UCHL1, ADH4, DUSP12, CYP3A5, PNPO, PPP1CC, TRA2A, DRAP1, IARS1, RBM3, FMO5, EPDR1, GYG2, GSTA1, ABCB11, CHI3L1, KRT80, GNPDA1, HAL, EFEMP2, NDUFA7, ABLIM3, AACS, SOAT1, TIMP1, SCRN2, GPD1, H2AC21, DDX21, DBT, BCAM, CDC5L, CFAP20, NAP1L1, CAPG, GABARAPL2, ARSL, HADH, TAF5, RAB6A, NIPSNAP3A, GALT, NCF4, TOP2B, CA2, PSMB7, MFAP5, SFN, ALDH4A1, PPP4R1, MYO5B, MMUT, SERPINA10, STBD1, NQO2, HSD17B2, NDUFC2, SERPING1, PLA2G12B, CLEC4M, COMTD1, MGST1, ZFPL1, LAMC1, ANP32E, MRPS17, FAM50A, SERPINA2, CACYBP, IDNK, CHD4, ADSS2, MRPS31, IFIT2, FUS, TBCD, PAPOLA, U2SURP, ABCC6, SAA2, CBR4, SORBS2, SLC3A2, MNDA, HSD17B6, SERPINE2, ASPN, TBCB, ACSL4, DR1, CTH, HAT1, LAMA4, SHMT2, ECI1, PSME3, HAAO, FGG, PRDX4, FMR1, HAGH, SRSF3, ALB, PALLD, UTP20, S100A12, NAA50, ASPG, PYCR2, AMDHD2, C6orf120, MRPS23, EPHX2, GIMAP8, BKGD, SDC4, FGGY, BYSL, SLC6A11, PRTN3, PFN2, BABAM1, ABCD1, SIRT5, HNRNPA1, SORD, SLCO2B1, MCFD2, ANXA1, C5, ATXN10, AMDHD1, PLOD3, LARS1, FIP1L1, ACSM5, TIMM21, FGB, ANXA9, ADH6, BRIX1, MOSPD2, PSAT1, NEU1, SRXN1, GRWD1, NAPRT, MTTP, GCHFR, COMT, EPX, RETN, HAO2, YWHAZ, MCM6, PARP1, MARCKS, TOMM40L, ACY1, GPD2, AGMAT, ALDH2, XPO1, HMGA2, CLEC3B, MSH2, UGT2B10, WAPL, TRAPPC4, IDH2, QDPR, MFF, DTD1, LSM7, C11orf98, MDK, SUPT16H, IMPDH1, CES1, SSRP1, MFGE8, CYP4F12, ALDH5A1, MSRA, GLYATL1, DAO, GLS, BDH2, MTFP1, CLASP1, SNW1, HADHB, ABCF2, B3GAT3, ITGB2, RNMT, NUDT8, THOC2, HPX, FUOM, PNO1, NDUFA2, PCCA, ANXA6, SCD, DHX9, IMPA2, PWP1, NDUFAF3, IVD, TMT1B, ACOT12, CREG1, REEP6, RPL7L1, FKBP9, APIP, AGXT, AAAS, ADAR, GBP2, PCNA, SLC27A5, ETFDH, VIL1, AKAP9, NDRG2, ACSM1, PYCR1, CD81, LEMD2, NFIC, MRPS9, COX7A2, MAPK1, IPO4, ACSM2B, GCDH, FKBP4, ARFIP2, RFC1, EIF4G2, CTSL, ASS1, MRPL19, FABP5, CKAP4, HSPA4, EFHD1, NID2, NHERF2, PAK1IP1, CYP2C8, HACL2, OTUD6B, UPB1, BCO2, IPO8, SERPINB1, DAXX, MCCC1, PUS1, HADHA, HLA-DRB1, SNRNP40, HPF1, SEC14L4, FTH1, GLUD1, HS2ST1, PUM1, C1S, ADH1A, CFH, RANGAP1, LUC7L3, MFAP4, GCA, PFKP, VPS28, LAP3, FXR2, KNG1, HBG2, NDUFV1, THBS1, TACC1, GSTM1, FBN1, DHRS1, CTSF, TGOLN2, NCBP1, SAP30BP, ECHDC3, GCLM, AP5Z1, ZC3H15, MRPL17, ADCK1, LTBP2, MCM7, ALDH6A1, LAMB1, NDUFB5, HSPA14, FGL1, DPYS, VCAN, ACADM, SLC4A1, FTCD, SYNGR2, RNASE2, SULT1E1, CLIC1, ACSM2A, OLFML1, TDRKH, EMD, TTPAL, MRC1, TRIM72, GLYCTK, DHRS3, PFDN2, CES2, PAFAH1B3, POGLUT3, BCCIP, RBP1, HIBADH, TST, TMBIM1, C2, PDS5A, BBOX1, PAPSS1, UGT1A1, UTP15, XPNPEP3, NAP1L4, BROX, PLG, AASS, CLYBL, YWHAH, HDAC2, BOP1, ALAD, MMAA, APOH, ALDH1A3, MEST, TOMM34, NRM, DNMT1, AARS2, AZU1, EHHADH, PC, PDCD6, SSBP1, RRP8, GALNT2, ARG1, NNMT, KHK, MYBBP1A, MRPS11, COL15A1, ACAT2, AGT, CYP2B6, RRP12, TOMM40, UBA2, TSPO, RMDN2, NES, NAT10, HIBCH, WDR26, PIPOX, NDUFA9, NIP7, SYNE1, VBP1, ALDH1L1, RUVBL2, MTHFD1, ITGA2, UGT2B15, PXMP2, FBLN5, CALU, PDCD11, MRPL47, GOT2, COL6A6, SUB1, BLVRA, TAT, ERMP1, PTBP3, RUFY1, ATP6AP1, OTUB1, ISLR, IFITM3, IMPDH2, FTO, HUWE1, SERPINA3, CYP4F11, LTF, COL5A2, BCKDK, BPHL, GRHPR, RRAGA, NELFB, COL12A1, THNSL1, PCK1, PROX1, GSTM4, GPAM, DKC1, G3BP2, MAOB, PKM, GLS2, PHAX, SPAG1, MRPL23, RPS6KA3, CTPS1, P4HA2, COA7, AADAT, CFHR5, PEX11G, COL4A1, DDX5, THY1, ADHFE1, TES, GATD3, GID8, MCAM, STK39, TXNRD1, TFRC, MON2, ITM2B, AKR7A3, CFB, MARCO, PRG2, TBCE, INTS4, ANXA11, TKT, HSD17B13, ACACB, ADH1B, TTC36, NQO1, NDUFB8, ABAT, AGXT2, AFMID, MPDU1, PNMA3, WDR55, POLR2H, POLB, UBE2O, CSE1L, PCTP, ATP1B3, RARS2, CARHSP1, PPIF, ACTL6A, GBA1, ALDH7A1, CYP2D6, FGA, GBA3, G6PD, XPOT, RIOX2, C18orf63, AGL, HNRNPLL, PXDN, IPO7, SPRYD4, FLNC, NFIA, CCAR1, MRPS26, SLC38A4, FKBP10, ENPP1, GNS, ACAA2, NUFIP2, NONO, EXOC4, F13A1, SQSTM1, NADK2, EXOC3L4, INTS13, STEAP4, UROC1, ACLY, BOK, NAGS, FN1, NOP14, NUBPL, AP1S2, ADH1C, RBM8A, DHX29, GGT1, STX16, GTPBP4, MAN2B2, DDX23, OXCT1, TNS2, HMOX1, MMP14, SERPIND1, ACSL5, RTN4, RCN2, NAAA, BAG2, PROS1, UGT2B7, CD46, ARHGEF2, POSTN, HMGB3, SLC1A5, TMEM201, CYB5A, AKR1A1, PI4K2A, DCAF11, SULT2A1, SLFN5, SHMT1, NSUN4, SDHA, NFATC2, LRG1, SULT1A1, ETFA, COBLL1, MVK, GBE1, DCXR, APOB, PCBD1, TRAPPC3, MPC1, PUF60, DMGDH, IMP3, INTS3, CYRIB, SLC22A9, QSOX1, PRRC2C, ECHDC1, CA5A, ENPP4, GXYLT1, CAPS, PDLIM2, FBP1, F5, RFC5, FBLN2, ECHDC2, AKR1C4, FAHD2A, FAH, PBLD, SLC25A15, ZGPAT, ENOSF1, RIOX1, S100A6, VWF, SERPINA1, CDC73, GCSH, F10, ARL6IP1, CWF19L1, DNAJB9, ITIH3, MRPL9, PHKG2, BCLAF1, RPF2, HDAC1, SARDH, DUT, HEATR5A, APOE, NECAP2, ACOT13, DPP4, BDH1, PRMT1, CRP, ALDH8A1, S100A4, MLYCD, NID1, KLKB1, BAIAP2L1, ALDOB, BAG3, TNRC18, TPD52L2, PIEZO2, RFC3, GSTO1, SORBS1, SEC14L2, SF3B4, TMEM59, RBM4, FMO4, RBBP7, GNPNAT1, STMN1, APOL3, NCSTN, CYP3A4, AFP, PCK2, LSG1, PLOD2, STARD5, CAD, RBP5, NSUN5, GOT1, APOL1, YTHDF2, COX6B1, NDRG1, SRD5A2, S100A10, RCC2, TOP1, ZNF622, CDK2, SCAMP3, ERLIN2, PRUNE1, ARVCF, CAT, MPST, PDGFRB, SLC25A20, GSN, GGT5, RRM1, AHSG, HSD17B8, SELENOO, NIBAN1, COL4A2, PPME1, SCLY, COG4, COG6, FBLN1, LIMS2, ATP11C, ACADL, RGN, PTBP1, TMEM192, GTF2F2, WRNIP1, SERPINF2, HSF1, ANGPTL6, TSPAN9, PHGDH, RFC4, MVP, XPO5, CRYZ, EMG1, TBL3, EHD4, PIGK, CEBPZ, GMPS, SELENBP1, SORT1, PLVAP, MBD3, HINT3, FABP1, HPD, ZPR1, IPO9, HNRNPUL1, TBC1D13, MPZL1, MRPL28, MRPL13, TKFC, NEDD4L, PON3, RIC8A, PRG4, SLC2A2, RPL36A, CPS1, ABCB1, TRIAP1, SULT1B1, CYP39A1, CRYM, BHMT, CA14, SPTLC2, FABP4, RPAP3, ACSM3, GSK3A, APOA4, CYP2E1, GAS2, COX15, ACADS, SEC23B, BOLA2, NAT2, TRIM47, NDUFB7, SEC16B, CYP4F3, DUSP23, DEK, PABPC4, LPCAT1, APPL2, SHPK, NUDCD1, GLYAT, PLOD1, ACOX2, TRAPPC11, HOGA1, RBM34, THOC6, CD5L, KHDRBS1, NDUFAF4, LGALS3, NAT8, MAT1A, AVL9, MRPL18, SMNDC1, ACAA1, BHMT2, CYP4F2, HGD, STK4, UGT2B4, UGT1A5, NOP2, CYP2C19, ITGA9, GNMT, KRT9, NT5C3A, TOMM22, AMT, SCP2, KDM1A, ACADSB, CRYAB, PACSIN3, COQ6, IFI35, BCKDHA, CPD, ATP5PF, LYZ, MT-ATP8, DHTKD1, NDUFB1, FEN1, ADH5, CYP4A11, ALDH18A1, LCN2, HMGCL, RFC2, ACBD3, BTF3L4, CYP8B1, NIT2, PAH, FMO3, STAB2, EFEMP1, LBP, MOCOS, TM9SF4, SYPL1, ACO1, FBXO2, ITIH2, UGP2, LARP7, MRPL44, OTC, BCAT2, CYP2A6, HMGCS2, ABCA8, IRF2BP2, ETFB, CMBL, CPQ, PIGU, ITGA6, PLBD1, SRM, IRF3, DBN1, FECH, GDAP1, P3H1, PCCB, NPC1, NDRG3, SLC25A42, CEACAM1, PYGL, PALM3, GDA, F2, CHLSN, METTL13, PHYKPL, MAGED2, CYP2D7, GYS2, PGM1, ABCF3, RCN3, PECR, GOLPH3, CPM, CRYL1, PPIH, CEMIP2, CDK1, ATP6V0A1, CSTF1, LGALS4, SLC25A24, RBBP5, GPHN, PTPN1, PEA15, PSPH, PRKAA1, LHPP
Column: 41419_2020_3291_MOESM1_ESM.xlsx-DEPs-Unnamed_3
Caption: data of the patient’s samples in the proteomics analysis are summarized in Supplementary Table **S1**  TableS1 Patients characteristics

Paper: PMC7791021
